Paper: PMC5555630
Source: Rummagene, which extracts columns of genes from supplementary tables. Genes are given as human symbols even where the study used another organism, and not in the table's order.

Column: pone.0182342.s003.xlsx-Data-transect; pone.0182342.s002.xlsx-Data-transect
Caption: Ocean region [57, 70]. All data is supplied in our supporting information (S1 and **S2**)  Data used for multivariate analyses.(XLSX)  Click here for additional data file
Genes (11): ATP5PF, F10, F11, F12, F2, F3, F5, F7, F8, F9, MAMLD1
